Paper: PMC4890502
Source: Rummagene, which extracts columns of genes from supplementary tables. Genes are given as human symbols even where the study used another organism, and not in the table's order.

Column: 40246_2016_75_MOESM1_ESM.xlsx-Table_S1-Unnamed_4
Genes (1280): RIPK1, SELP, VLDLR, ABCG8, CD53, CYBA, BCL10, ATP10D, P2RY12, MT1F, PI3, IKBKB, HYOU1, MME, KLF4, MTX1, PRELP, PHLDA1, ADIPOR2, NGFR, PLN, KDM6B, EZH2, ADORA2A, ITGB3, ABCA12, CD8A, SST, ATIC, ID1, UCP1, SLC5A2, NME2, UBE2K, PRKAA2, NOXO1, FRS2, MKI67, CHIT1, PNPLA2, PRL, GGCX, MET, TAGLN, E2F1, SEMA4D, TNFAIP3, CR1, TMSB4X, RHOB, EPHB2, IL18, CYP7A1, CPB2, ITGB1, CCL13, AR, MAX, EDNRA, CD93, F11R, IGF1, GSTO2, ALDH2, VSIG4, IL17RA, CTSH, ADAM33, F2R, ITGAM, NR1H4, GHSR, IGFBP3, SLC2A2, IL2, CCR2, CCNA2, CALCRL, CRIP2, USF1, CCL11, MYC, TLR4, ADAMTS10, RAC1, KLRC2, LGALS3, IL15, PPP1R12A, ACE, PDE3A, BSG, BGLAP, LOX, CYP1B1, PTH, CES3, CD36, STAT2, TGFBR1, ALOX5, SLC23A2, MYD88, ABCA2, SELL, GPT, LAMP1, BRCA1, FGA, VCAM1, ANXA7, TPO, ADCYAP1, DCT, CALCR, IL6, CAPN10, CHI3L1, CYSLTR1, RNASE1, APCS, TXNRD1, PDPN, NOD1, CYP2E1, PLAT, TRIB1, ACSL1, TYRO3, SERPIND1, ADAMTS13, EEF2K, CXCL11, FAAH, MEF2A, SPARC, BDNF, GRK2, GPNMB, GLA, SERPINE1, CYP26B1, PCOLCE2, YBX1, RAPGEF5, RACK1, PTGIS, CD86, GPX1, UCP2, CEACAM8, ACHE, ADM, COL20A1, RAG2, AGTR1, MDM2, CCL1, CD59, TSLP, APOD, TFEB, AKT2, NCF1, DHCR7, PTGS2, BLZF1, CCND1, B2M, FST, PPARA, RHO, MRE11, BAD, SOST, MEF2C, SCAP, THBS2, FUT7, BMP2, KEAP1, PRDX1, APLNR, TFPI, KCNMB1, KLF6, HSPA4, LCAT, HCFC1, APOH, TYMP, TNFRSF18, KLK1, CYBB, SELE, CDKN1B, CASP9, MT-CYB, MYH10, TCF7L2, MMP3, TPM4, PTGER4, HMX1, SLC5A7, ADGRE2, MIB1, PTK2B, JUN, ESR2, NFAT5, NFATC1, SERPINF1, DPP8, MICA, AQP7, BMI1, PIK3CG, RUNX3, A2M, ADIPOQ, GIPR, SECISBP2, LRP5, FTL, CCL8, IL24, ALOX5AP, IFNGR2, EGF, LDB2, ICAM1, CPA6, APOL6, EZR, HSP90AA1, PTGER3, MAP3K10, SYT1, CCL18, AGT, IL10, MAOA, PTGES, PLA2G3, PF4, CD34, ENG, MTRR, HSPD1, SIRT1, CCL19, SYK, XDH, NT5E, P2RX7, CDKN1A, EDN1, OSCAR, P2RY1, COMT, CXCL10, CSF1, APOA4, MMP2, FCGR3A, DDAH1, FOXO3, PREP, CA12, BCL2, AIF1, CFH, TFAM, EDNRB, SPEN, ABCG4, CD80, LYN, PTGER1, STAB1, TNFRSF25, PON2, HBP1, CD163, S100A4, CD2, PLA2G5, LILRB1, SELPLG, NUDT6, HMGB1, STAT3, YY1, KISS1R, PARP1, HBEGF, ITGAX, MAP1LC3A, PTPN6, C1QTNF3, APOE, TNFRSF8, RTN4, SGMS1, CARHSP1, KLRC1, LTA4H, RORA, ESAM, MRPL13, XRCC1, VKORC1, CMKLR1, CCL20, LIAS, CTSS, ANPEP, APAF1, ESR1, CUL5, CYP27A1, FPR1, PALLD, TWIST1, GZMB, LEPR, PDE3B, MTAP, IRS1, CSF1R, CXCR6, TOLLIP, GPER1, ILK, CD69, GPIHBP1, GLO1, CD81, FOXO4, SPARCL1, PPARGC1A, HMMR, VCAN, CEBPE, PTPN3, PRDX4, TNFRSF9, IFNG, CREB1, CCL21, MYDGF, INS, MT2A, NPHS2, AHR, ARG2, PDCD6, PDE4A, SELENOP, MMP12, ABCB6, IRF1, DDR1, CD6, SLC9A1, SIRT6, DAB2IP, KCNJ11, CHRNA4, AS3MT, NR5A2, NR3C1, TNFSF13, CXCL13, COL1A2, IRGM, MTR, SRC, PPM1D, BAX, CYP2S1, BTC, PATZ1, MMRN1, ANGPTL4, ABCA7, NAMPT, KLRK1, SMPD1, PLA2G2A, XCL1, HRAS, PTX3, CCL26, TSPYL2, ZFP36, STAT6, SLC2A4RG, INSR, CCL15, INO80D, ADAM10, FGF2, NRG1, GSTM1, CLU, PLA2G15, TTPA, XIAP, TNFSF11, TNFSF8, ENHO, DDR2, NPR3, S1PR2, HSH2D, IL25, DLK1, ALPP, NPC1, IDO1, CASP3, CYP2C8, RAMP3, GRK5, PSMA7, RAG1, PEBP1, ECE2, CALR, CACNA1C, DLD, IGFBP4, MYH11, MMP8, CD4, TBX21, P2RY6, PDE4D, IFNAR1, GC, FPR3, AHSP, S100A9, HDAC9, PMS1, HERPUD1, CD19, RGS1, CDKAL1, PCSK5, CMA1, RAB5A, IL9, GPX4, RAD50, CYP11B2, FYN, SOD2, PTGS1, HPSE, IGF2, APOC1, IL17A, ATP6AP2, CD209, NR4A1, MNDA, TRAF6, LIPC, ALDH1A1, CFP, APH1B, PCTP, NR4A2, ORMDL3, SMAD3, PRKCB, F8, RAET1E, TNFSF9, TGFB1, PTH1R, RAMP2, PLIN1, EREG, ARID5B, RORC, IL20RA, SLC30A8, QSOX2, RYR3, IL6ST, ALOXE3, APLN, BCL2L1, IRF2BP2, ALOX15B, RNASE3, MTTP, TNC, APOL1, PROX1, AKR1A1, HAS2, TRPC3, POMC, TLR9, ABL1, TEK, RGS4, IHH, TNFSF14, LTB4R2, IGF2BP2, NPPA, MAPK3, CCL22, SLC25A25, APOA5, MYLK, GLRX2, SERPINA12, SUMO1, SORT1, CXCL5, FADS2, CD70, GLG1, PLAU, ABCA1, PLG, KCNN4, CBS, PDE5A, CCL4, GCG, MERTK, LRP6, SOAT2, KCNA3, ALOX15, SNTB2, DCN, PDCD4, ETS2, IFNA1, CTSL, FABP3, LPL, NR1H3, ADAM17, CXCL8, TNS1, TBX18, INSIG2, SEMA3E, PRLR, OGN, STIM1, CD40LG, GCLC, ITCH, CYP26A1, CYP2J2, RUNX2, GSR, EGR1, FPR2, CNR1, HGF, MAPK14, NPPB, SRY, DUSP1, CXCL9, SLC3A1, TSPO, YWHAZ, TXNL1, DGAT1, TAP1, NOS1, CRH, ABCA5, BACE1, HHIPL1, RPS6KB1, IRAK3, TNFSF10, PLIN2, MCAM, PLTP, ADAM15, PREX1, GPBAR1, PDGFB, FABP4, TNFRSF1B, GSTA4, SOX9, DNTT, PLA2G10, CYSLTR2, EPHX2, CD55, REN, LDLR, S1PR3, CCN1, GSTO1, TYRP1, ITGA2, ADAMTS7, HTR2A, FGFR1, APOF, GJA5, CXCL16, BDKRB1, NCF2, BIRC3, SCARB1, TFF3, CXCL2, CX3CR1, INSIG1, HMGA1, RHOA, SMAD2, TICAM1, ST3GAL5, SLC40A1, LPA, PYCARD, MYH14, DNAJA1, ADAM8, SREBF2, HSF1, PPARG, IL12RB1, DNMT1, MBL2, FMOD, EGFR, PGR, ANXA5, TLR6, LTBR, C3, STAT4, PPARD, TXK, PNPLA3, MBTPS1, CD9, CPE, LEP, NOX5, F3, TF, FGF21, EPHA1, APOA1, NR0B1, HMOX1, ABCB4, SOCS3, SLPI, NQO1, TRAF5, CD40, HDC, PTK2, ABRA, NOX4, PTPA, STS, AHSG, CD83, CCR5, TNFSF15, RARRES2, PTGDS, VWF, ENPP1, NTN1, PROCR, JPH3, CXCR3, HECA, TNFRSF11B, PON3, RTN3, PEMT, AGTR2, AEBP1, MAPK1, RNF149, NOS1AP, CSF3, NPY1R, CA2, ATF6, GAS6, SQSTM1, LY96, IDE, CTLA4, CXCL1, TNFRSF1A, BCL3, LIPA, ALDH3A1, STEAP4, CLCN3, ENTPD1, HDLBP, SERPINA3, CRHR1, NCOR2, SLC17A4, TLX3, EEA1, TCF21, CTSD, CPT1A, MAZ, CCL5, TSN, GJA4, YES1, ELN, CCL2, IL2RA, PLA2G7, ZNF148, CALCA, CTSF, SLC11A1, SLC43A3, GYPA, FLT3, TRIB3, HAMP, ABCG1, AOC3, TIMP2, HHEX, IL17F, LCN2, FOSL1, DNAJB1, TIE1, PAK1, THBD, IL1RN, PSMD10, SFTPD, FLT4, ST14, ANXA2, PTPN22, RALBP1, NTRK2, PON1, ANGPTL3, C5, CDH5, TPT1, TCEAL1, TLR7, MFN2, TMEM258, CNBP, CETP, MMP13, CTSG, CCL3, RELA, FECH, HPS3, IL1B, ELOVL6, DCD, KLRD1, IRS2, MUC1, LIPG, SASH1, PPBP, LPAR1, TERF1, CAMP, SORL1, SDC1, GSTT1, CLEC7A, IRAK4, TLR3, QSOX1, COMP, SPTLC2, EFNB1, MAPK7, ID3, CSF2, CRLF2, ITGAL, DDIT3, TNFRSF12A, SGMS2, UNC5B, CD1D, G6PC1, ZEB1, HYAL1, TXN2, CEL, ITIH4, RIPK2, TIMP1, RSAD2, CCL7, DPP9, NPY, COL14A1, CXCR2, CD46, GATA2, RDX, TBXA2R, PSMA6, IL18BP, UBE2Z, CDK9, GRB2, CD274, MMP1, CR2, SLC6A4, GHRHR, EPO, TIMP3, PTN, CDK5, MLH1, PCSK6, REL, CDKN1C, CYP2C9, RPL13A, SIGLEC1, ATF3, SCD, NR1I2, IL7, OLR1, NOTCH1, MT-ND2, TFRC, ZC3H12A, GDF15, IRF8, SPRR3, FOS, KLF2, CD160, FBN1, CYCS, AGXT, ACP5, IKBKG, SERPINA9, NFE2L2, TES, FN1, TICAM2, ANGPT2, PROS1, IL5, CCN2, SCARF1, LYVE1, LAMP2, MAPK9, CDC42, RYR1, SRF, C1QA, TFPI2, LPO, CDK2, VAV1, FURIN, MTOR, IFNGR1, CARD10, MMP7, SGK1, BGN, SLC10A2, HFE, XBP1, NEU1, SDC2, ALB, CCR3, IL1A, TRPV1, MFGE8, FABP1, NOS3, LMNA, CDKN2B, SHBG, TNFRSF4, AIM2, DNMT3B, SOX18, VEGFD, PDGFA, ITGA8, MLXIPL, LPAR5, CD5L, MAP2K1, TERT, SERPINA1, COL1A1, NPC1L1, SPI1, CXCR5, CCL23, TNFSF12, SNAP25, PDGFRB, FOXP3, AZU1, GPLD1, PDGFD, PLA2G1B, NFKB2, C5AR1, ZNF202, APOM, KERA, MTHFD1, C3AR1, FGFR2, NPR1, POSTN, PAH, MANF, SPN, CES1, NFKB1, PCSK9, ACVRL1, APEX1, SERPINC1, MAFB, CD151, GJA1, FGF23, LYZ, GNRH1, RB1, JAM3, ZNF263, BAK1, APOC2, PLA2G2D, SLC25A1, GREM1, IL1R1, DKK1, GP6, ROCK2, F7, FHL2, BMPR1A, NOXA1, CAT, HMGCR, ADRB3, NRIP1, RETN, HP, NOX1, TNFSF13B, LTA, FDFT1, EBI3, PRDX6, F5, IL4, KLK2, RIGI, FOXP1, SSTR2, NUCB2, CHST11, DPP4, EBF1, NAXE, TXN, CTSB, PDZK1, LUM, KIT, PGF, FGB, ADRB2, ELANE, HAS1, UTS2R, CCRL2, CAPN2, CXCL12, CD63, IL23A, LTF, NLRP3, TLR1, VASH1, LTB4R, TBXAS1, TLR2, GSTP1, SREBF1, MB, AKR1B1, F2RL1, THBS4, MSR1, MT-ND5, COL18A1, APOB, KRT8, STAT1, IL20RB, CARD8, HGFAC, SEC61B, CCL17, IL13, FMO3, GCH1, CD180, SCUBE2, PCLAF, EEF1A2, ADD1, ANGPTL2, PECAM1, SCARB2, TNF, CD99, RP9, HSPA8, ALOX12B, ATP2A2, MCF2L, ORAI1, PPIA, SOD1, SCG2, ZBTB7A, CD37, IGFBP1, AXL, PCDH8, IRF5, ITGA2B, CD68, HABP2, PTAFR, PLAUR, MARK2, IAPP, HSPA5, TNFRSF14, DDAH2, SULT1E1, LECT2, LGALS1, COL2A1, ABCA4, HPX, FABP5, S100A8, VTN, RGS5, CTSK, ACE2, HCAR2, PTEN, SPEG, NEUROD4, GCLM, SOCS1, CYP1A1, CKLF, FAS, LPCAT3, TP53, VCL, LRPAP1, LRP1, CDH13, KDR, RNLS, FTO, CNR2, MAPK8, FASLG, CASP1, FERMT3, TIPE2, HIF1A, BCL6, VIM, PRDX2, DNMT3A, TNFRSF11A, AKT3, LIF, NR2F2, TNFSF18, SCARA5, AKT1, ACKR3, SKP1, CST3, TIMP4, ADAMTS4, FBLN5, GNMT, FOXO1, MAP1LC3B, S100A10, TXNIP, PTPRC, TNFSF4, MRC1, NFE2, CDKN2A, BATF, CLOCK, MX1, APOC3, CCR6, PCNA, MAP4K4, MMP9, SPP1, CD27, ADIPOR1, MGP, PTHLH, S100A12, RIPK3, SIRT3, CREG1, CTSC, ATG16L1, TNNT2, COL15A1, CLEC9A, SOD3, MARCO, LTBP1, CRHR2, ABCG5, TRPM6, OSM, KMT2E, CTF1, SGPL1, GRN, ATG13, OSBPL8, CD74, SFTPB, CASR, APOBEC1, XRN2, SAA1, PLXNA2, TRAF1, MSN, NRP1, HDAC3, JAZF1, ROCK1, CYP19A1, TNFRSF13C, CD38, CD44, COL10A1, PAPPA, EPHA4, ATG5, CIITA, CCR1, BECN1, G6PD, CD28, IL3, C4A, SKAP2, APP, CX3CL1, C1R, SLC39A8, CRY1, MPO, ZBTB46, CXCR4, LRP8, MTHFR, GNB3, MT-ND6, PFKFB3, F10, LIPE, SLC2A1, PTPN1, CYP7B1, VAMP3, UTS2, HES5, ALOX12, TRPC1, LPP, GHRL, SLC2A4, GYPE, SMAD7, NGF, DES, FGG, EPHA2, EPAS1, VEGFA, BMP4, NDST1, SLC2A3, ANXA1, CCR7, COPS5, TGM2, WNT5A, KNG1, CP, RCAN1, JAK2, NOD2, C5AR2, ETS1, TRIM69, PPP2R2A, NFKBIA, ECE1, PKIG, CD163L1, GPR132, LY75, KL, THPO, TNNI3, PTGIR, P2RY13, TRPC6, CTSA, HAVCR1, HAVCR2

Column: 40246_2016_75_MOESM4_ESM.xlsx-Table_S4-Table_S4_Potential_susceptibility_genes_for_atherosclerosis
Genes (50): XRCC6, LCK, HSPA1B, IKBKE, CASP8, EEF1A1, GAPDH, CALM1, ATF2, HDAC1, YWHAQ, CBL, VHL, HLA-B, ARRB1, TUBB, SP1, CUL3, UBD, EP300, NPM1, ACTB, PTPN11, PRKCA, TRAF2, HSP90AB1, SHC1, CAV1, GSK3B, ITGA4, CALM3, CALM2, PIK3R1, HSPA1A, HDAC2, PRKACA, STUB1, SUMO2, BAG3, CUL1, GABARAPL1, ELAVL1, UBE2I, CSNK2A1, CREBBP, HDAC5, CTNNB1, VCP, PRKDC, HSPA9
